Paper: PMC11545774
Gene lists read by software from the paper's tables and supplementary files (Rummagene). Names were converted to human gene symbols, whatever the organism studied; row order is not kept.

Column: cells-13-01747.nxml-Table_1-Primers_for_the_Synthesis_of_Mice_mRNA_Fragments
Genes (29): DIO1 DIO2 DIO3 GAPDH GPX1 GPX2 GPX3 GPX4 GRIK4 GRIK5 SCN1A SCN2A SELENOF SELENOH SELENOI SELENOK SELENOM SELENON SELENOO SELENOP SELENOS SELENOT SELENOV SELENOW TRPC3 TRPC7 TXNRD1 TXNRD2 TXNRD3
